Source: Rummagene, which extracts columns of genes from supplementary tables. Genes are given as human symbols even where the study used another organism, and not in the table's order.

Genes (183): TNFSF9, C1GALT1C1, CLPTM1, RTL1, TGFBR3L, CDH8, JKAMP, KATNB1, SCAF1, GLCE, EFNB2, PPM1E, TM9SF2, CHTF8, MLST8, LRRC49, APMAP, IRS2, IER2, ADISSP, SYNGR4, FAM117A, UPB1, GDPGP1, LRRC37A, SHANK3, L3MBTL1, FAM156A, PIN1, GNRH2, KCNC3, C20orf203, ZNF180, NDRG4, WDR25, MED9, CLCN7, OLFM4, IPO4, ZNF441, DLK1, TOMM40, TRIB3, TUBB3, WFDC2, UNC13A, RASGRP1, ZNF626, FGF22, GOT2, CHRNA3, GID8, UTP14C, PPP5C, FBXO22, AMER1, VAMP2, TTC7B, FBXW9, TRIM37, PPP1R16B, CACNA1G, AKAP11, GNAL, VPS33B, ACAD8, SYNGR1, PLBD2, CA7, GTSE1, ELK1, RORA, PEG3, TMEM143, TMEM179, KCNK15, PIF1, SIRPB1, PGRMC1, ZNF610, CDR2, EPS8L1, MACROD2, PLCB1, IL17RA, ARVCF, ATP2A3, GRIN2A, MEAK7, ZSCAN1, ZNF430, ARK2N, MADCAM1, UNC119, B9D2, MIEF1, RTL9, GRIPAP1, CDH3, ZNF875, CCDC106, CTU2, MRTFB, WDR13, NDRG3, MFSD11, CHRNA4, TTC9B, SENP8, METTL1, TBC1D8B, DHRS2, CCDC120, STMN3, DDX28, IGSF5, FGF14, PVALEF, ALG1, PRKACA, XPNPEP2, CCDC92, MEIS3, ZNF213, KRT23, CAMSAP3, ESRP2, ZNF512B, ZNF28, RNF113A, PHKB, NALCN, CALR, DDX3Y, KCNG1, NAPG, ZNF554, ZNF473, PISD, CCDC144A, TVP23B, SAMD10, FADS6, ATRN, RPAP1, SEC23B, MAP1LC3A, ARHGEF25, ARL4D, ZNF615, RAB15, FBXO34, HDAC5, FBXW8, CEMIP, RRAD, AR, ADRA1D, SPPL3, BCR, PKD1, ZNF385C, G6PD, MPP3, RHBDL3, TMEM63C, CRK, SIRT4, ADAD2, CYP27B1, CDIPT, FGD1, TMEM38A, SLC9A7, RAB22A, RAB40B, EML1, CDC25B, ZNF689, MAST1, MAP1S, DHRS11, H2AJ
Column: elife-70779-fig8-data2.xlsx-Raw_enrichment_results-Unnamed_1207
Caption: of the adjusted p-value of each term. See also Figure 8—source data 1 and **Figure 8—source data 2**  Enrichment results of the genes in the consensus module (colored ‘turquoise’)

Genes (180): ATP9A, UTY, WFDC1, KIF23, PYGB, ZNF749, TOX2, DUSP3, ACR, TANGO2, GEMIN7, MAP1S, PORCN, VPREB3, TMEM266, VPS39, VAPB, CDH8, TEX30, SV2B, SACK1D, ZNF263, SIN3B, ZSCAN18, PFAS, RRAD, TMEM255A, FGF14, ZNF468, METTL22, INSL3, SLC43A2, SEPTIN6, CARMIL3, RTN1, METTL1, SNAPC2, MAGED2, PCCA, KAT7, PRNP, GLB1L3, PAK5, GPHN, ATP1A3, SYNGR4, FRMPD3, TPM1, CKAP2, WBP11, RPS6KA5, DBNDD1, ASB12, AVP, DEPDC5, CACNA1I, CFAP119, YWHAB, PNMA8B, MCOLN1, PARP6, BEGAIN, RTBDN, SYP, IKBKG, MAGIX, PALM, RAD23A, ZNF714, ARK2C, HCN2, NALF1, DSN1, MGAT3, PARN, ENTPD6, CA10, TRPC5, ZNF528, SPRING1, TLNRD1, KCNH4, MTFMT, DNAJC5, PCP4, SIRPA, DLG3, PPP1R12C, UBE2G1, ATP23, CDK16, WDR45, PLA2G15, PGP, BEAN1, ADISSP, UTP14A, CDC25B, TMEM121B, SRXN1, AP5S1, UTP4, PLD6, KCNC3, C17orf75, FARSA, C12orf43, SEH1L, FSCN2, RTL1, ZNF569, CPT1C, GRIA3, CDT1, NECAB3, MAPK8IP3, MPP2, PCSK2, SEZ6L2, PCDH20, ENOX1, SHFL, GATC, EPN1, GGT7, ESRP2, MGAT5B, CHRNA4, FSIP1, SLC35F4, SLC24A3, RABGGTA, EVL, CEP170B, SGSM1, NGB, SACK1G, TAFA5, ZNF774, MRM1, SMG8, USB1, ACOT8, TESC, TBCD, CES3, RAI1, ARHGEF7, SLC35A2, HS3ST2, NAPA, GOT2, ZNF556, KCTD2, ZNF430, ALDOC, ADGRL1, THAP10, DEF8, PPP2R1A, GNAL, CACNA1A, HSP90AA1, HAS3, STEEP1, GARIN5A, CCNP, KCNQ2, MLST8, ATF7IP2, LONP2, ZNF69, TCEA2, KRT17, GRIN2D, USP10, CLPTM1, LRRC37A2, HROB, RASGRF1
Column: elife-70779-fig8-data2.xlsx-Raw_enrichment_results-Unnamed_1208
Caption: of the adjusted p-value of each term. See also Figure 8—source data 1 and **Figure 8—source data 2**  Enrichment results of the genes in the consensus module (colored ‘turquoise’)

Genes (184): ZMYM3, WDR44, SYP, ZNF106, SCRT2, MMP15, CYTH2, MIEF1, USP11, ARL17A, HSP90AA1, C1GALT1C1, GLB1L2, ARHGDIA, GINS1, XIAP, PPP1R37, ST8SIA5, EFNB2, ADSL, CAMKK2, NACC1, NPIPA2, MPP3, NNAT, CALR, TOM1L2, PPP6R2, KCNQ2, USP31, RILP, ZIK1, GNAS, ASPDH, DOC2B, RNMT, ZNF582, SLC7A6, PLA2G15, TRO, CA12, PANK2, EBP, QTGAL, DLK1, FAHD1, SEPTIN6, AP2A1, UBOX5, ZNF329, ZNF208, LIG4, ANGPTL6, SCARF2, MAGIX, ANKRD34C, SLC38A6, ZNF512B, RNPS1, CMTM1, PALM3, PLCXD1, GSS, ZC4H2, SLC9A5, TK1, CABP1, PIM2, KLHL1, NIP7, MISP, TIGD7, ZNF878, ZNF574, ZNF778, GDAP1L1, FBXL19, CELF6, NALCN, UNC45A, TVP23A, B4GALNT1, CBLN1, GPR176, TOP1, ARMC7, ZNF570, CDC25B, ATP23, DKC1, CTXN1, TOM1L1, PRPS1, GRK3, SLC25A14, OCEL1, EIF2S1, RERG, SYT5, RANGRF, KCNN1, ZFP64, CACNA1F, PMM2, CALM3, MAST1, ISM1, SPNS2, SCARB1, ZSWIM9, RNFT2, TEX30, ZSWIM3, GDPD1, LOC102724594, ACACA, CCDC188, FBXO21, GSE1, ZNF28, PSMD11, PEAK1, CHMP1B, FLCN, ZNF57, POLR3F, VSTM2B, MEX3B, NOP9, ARMH4, ITGA3, KCTD13, TOMM34, EEF1A2, PDCD7, DEGS2, LOC102724200, GPR68, GEMIN7, TEX29, ZNF610, TMSB4Y, AKAP8, ST8SIA2, CDS2, NAA20, PGP, STK35, B9D1, ATXN7L3, GGT7, AHNAK2, LSM12, CPNE6, SLC37A1, SERP2, ATP6V0A1, HAP1, SUGT1, ZNF845, BEAN1, KCNJ14, DHRS13, LRRC49, UPF3B, SENP8, YWHAH, SLC16A7, CDH8, AP5S1, CHTF8, GARIN5A, PRR36, ZNF839, CES4A, PYGB, SGSM1, PLD3, ELAVL1, FGF22, TMED8, YPEL2, USP10, TUBA8
Column: elife-70779-fig8-data2.xlsx-Raw_enrichment_results-Unnamed_1209
Caption: of the adjusted p-value of each term. See also Figure 8—source data 1 and **Figure 8—source data 2**  Enrichment results of the genes in the consensus module (colored ‘turquoise’)

Genes (181): LRRC57, TBC1D25, LRRC4B, CYTH2, TMED6, MACROD2, ZNF174, NHSL2, XIAP, RNF113A, SLC16A7, RTL1, WIZ, ABCA3, FAM174B, ATF5, PGS1, CCDC88C, KCTD4, AR, MPP1, ZNF317, NOS1, FBXW8, TMEM191B, USP7, RTN4R, SEZ6, USP27X, DCAF12L2, SYP, CILP, BRI3BP, ZNF551, FARSA, PRKACA, BRSK1, UTP4, EARS2, MAST3, CACNA1I, TSC22D3, TADA2A, STMN3, EDN3, LARGE1, LMTK3, STX1B, MYBBP1A, PALM, SLC47A1, KLHL22, HDHD2, IER2, CELF6, NDEL1, HERC1, GSS, RBM11, SPTBN4, PPP1R37, ACLY, JAG2, SHANK1, TTPAL, CNMD, MEIOB, CTSA, MAPK8IP2, MPPE1, C16orf95, CDC50B, SYN1, SOX1, LOC102724594, PPP1R3F, CLEC16A, PIGT, KIAA0513, MAGEH1, ZNF675, ZNF528, ELAVL1, NOP56, SEZ6L, EIF2AK4, FGF14, DHX40, RPH3AL, WARS1, COX11, XKR7, DOC2A, ZNF544, THAP10, UNC119B, BEAN1, ZNF77, ADCYAP1, COASY, ADRA1D, TOX3, MPP2, DACT1, ARHGAP36, JPT1, MAFG, RHOXF1, SAMD15, ZNF468, DEDD2, PLPPR3, RCCD1, RBBP9, DOK5, NALF1, NOMO1, TAFA2, RPA1, STRN4, TMED3, YPEL2, CMTM4, ABHD8, MYADM, MED9, ARIH1, ZNF563, STXBP6, IDH3A, SLC25A17, DBNDD1, AGAP2, RSPO4, IRS2, ZNF839, CFAP20, EFL1, PDK2, TRMT6, DRG2, FASTKD5, DCAF11, TRAF3, ARG2, RNF24, CPNE7, RUNDC3A, NANP, PTPRO, CDK5R1, TGFBR3L, SAMD10, SMPD3, SLC9A5, G6PC3, ZCCHC12, NACC1, EEF1A2, ICAM5, VSTM2L, ASMTL, BLOC1S3, CFAP61, DACH1, ZNF519, PTPRT, MMP24OS, PKNOX1, AP5S1, HSD11B2, WNT3, OTUD5, EFNB2, C19orf12, SLC7A6, GRK3, TMEM143, B3GAT1, RNF34, ZNF667
Column: elife-70779-fig8-data2.xlsx-Raw_enrichment_results-Unnamed_1210
Caption: of the adjusted p-value of each term. See also Figure 8—source data 1 and **Figure 8—source data 2**  Enrichment results of the genes in the consensus module (colored ‘turquoise’)

Genes (183): ALOX15, MEIOC, INSM1, ZNF526, BLOC1S3, TRIP11, ZNF28, CES3, RRN3, ADGRL1, RTN4RL1, LRRC28, TCEA2, ZNF597, SHANK1, USP51, ZNF385C, TMEM74B, BRCC3, HLF, CALR, SULT2B1, TOM1, L3MBTL2, BBS4, HAPSTR1, AHSA1, MMP24, NRIP1, RPGRIP1L, UBFD1, SMARCA1, SIPA1L3, IPO4, RDH11, IQSEC3, ATP6V0D1, FKRP, CPEB1, ZNF584, HDAC5, SEZ6L, LIAT1, RBM11, DGCR6, OCRL, NUMBL, AP1M1, MARCHF9, ZSWIM4, HACD3, SAMD14, NKPD1, ZNF335, TRAF3, FDX2, ARIH1, LRRC36, DNAJA4, CSNK1G1, PRKCG, ZNF470, FAM209B, HAUS2, PIK3R2, PLEKHA5, ZNF630, CLCN5, KIF3B, MISP, KCNK15, MYO15A, KLHL22, GRIPAP1, WDR25, TNPO2, PJA1, PANK2, ACSL4, LZTS3, PRNP, SLC24A3, KLK7, PRC1, GRB2, MZT1, PRMT7, CITED1, SLC23A2, AACS, MYADML2, KDM2B, L3MBTL1, AKAP10, WFDC2, NOVA1, CACNA1A, LSM14B, LSM12, TERF2, GSE1, STMN3, LPIN2, FBXO31, SYNGR3, EFNB2, PCSK1N, PGRMC1, UBQLN2, ZNF668, TIMP2, AARS1, BFSP1, CCNF, SPPL3, RPRML, TLCD3B, MINAR1, IL11, GTPBP3, SPATA2L, AVP, CSNK2A2, PTRH2, TTI1, RMI2, GARIN5A, CTIF, ESCO1, KSR2, TMEM255A, BMP2, CACNA1F, ZNF845, PI4KA, GIT1, SYT16, DCAF12L2, ERICH6B, AFG3L2, TESC, GRIN2D, PPM1H, ZNF317, ZNF426, MARK4, MYH10, RETREG3, CA7, ASMT, STK26, DAAM1, DNAJC5, SHANK3, CMTM1, ASIC2, HSP90AA1, DOC2B, XKR7, NUDT14, ARHGEF7, BUB1B, SNAPC2, CDH3, CCNE1, AZU1, LIG4, NR2E3, RAI1, U2AF1, TAFA2, PCDH8, F7, USP27X, NALF1, ADSL, PDE4C, ZNF154, DUSP14, ZNF681, TLE6, ASPHD2, AMN
Column: elife-70779-fig8-data2.xlsx-Raw_enrichment_results-Unnamed_1211
Caption: of the adjusted p-value of each term. See also Figure 8—source data 1 and **Figure 8—source data 2**  Enrichment results of the genes in the consensus module (colored ‘turquoise’)

Genes (179): EVPL, C12orf43, FBXO21, KLK10, CRABP1, GSK3A, CYTH2, LIG4, ZNF726, PCDH20, PRSS36, RHOF, BEGAIN, UNC13A, LBHD2, ACOT8, SSBP4, SLC1A6, VPS53, DCTN5, CANT1, SLC35A2, ASPHD2, MTHFD1, SYNDIG1, EPS15L1, IFT38, TMX4, NOTUM, SPHK2, TM2D3, GRIN2A, CMAS, PLPPR3, RANGAP1, RDH12, MMD, CEP76, POLR3F, RAB3A, C1GALT1C1, TEX29, ERC1, JPH3, DYM, DPF1, TTC39C, BBS4, CEMIP, ZNF562, IRS2, SIAH3, C16orf95, SLC23A2, TUBG1, RNF24, NPIPA5, GLTPD2, RAB22A, SNN, KLF5, TSHZ3, ST3GAL2, SMIM17, TANGO6, ALKBH5, USP22, SMPD3, L3MBTL2, CLTCL1, SERINC3, SLC6A4, OR7D2, ACTR5, EGLN2, FAAH2, FANCA, UBE2S, ADPRHL1, HSD11B2, DNAJC5, MED16, NALF1, CDKN2D, PI4KA, TEDC2, AMN, ZNF839, COCH, AP3B2, TM9SF4, SPAG4, KCNH4, USP25, TMEM132C, GPC3, DLGAP1, JKAMP, RAB39B, BTBD6, KPNB1, RIMS4, RRP1B, ZNF324B, CACNA1G, UTP14A, LIAT1, ZNF512B, CHGA, NPAS1, DPY19L2, DCX, TMEM62, UQCC1, OPRL1, ZNF468, RFC5, CHODL, DPH1, NOB1, CES4A, SERPIND1, NUDT11, ZNF671, SEPTIN6, TMEM132E, SS18L1, DNMT3B, GMPR2, ZSWIM4, MAP2K1, GINS3, DDRGK1, SPIN3, CACNG8, ALKBH1, HCN4, CA4, EXOC3L2, SMARCA1, CYP27B1, PPM1H, LRRC4B, NALF2, TFE3, MAPK3, TLE5, HDAC5, SNPH, TOM1L2, PIF1, FTSJ1, DISP2, CTCF, SENP8, ARSL, NLGN4X, PRKCG, HROB, ELAVL1, RAD23A, FTO, CMTM4, NAP1L2, CFAP61, SLC12A5, RRAD, CALR, PPP1R3F, VPS33B, RASD2, NTHL1, RCVRN, UBOX5, LRRN4, MN1, TBC1D3L, ERCC2, DBF4B
Column: elife-70779-fig8-data2.xlsx-Raw_enrichment_results-Unnamed_1212
Caption: of the adjusted p-value of each term. See also Figure 8—source data 1 and **Figure 8—source data 2**  Enrichment results of the genes in the consensus module (colored ‘turquoise’)

Genes (182): POLR1G, OCRL, GNAO1, MYO16, BCAS3, KICS2, NPTN, HROB, TRAF3, STRN3, CBX8, RNF157, MARK4, SAMD10, EXOSC6, ZNF519, AKAP8, HOMER2, VPS53, PARP6, TCF25, GEMIN4, ATP6V0D1, CIC, INSM1, STK26, GSPT2, EPN1, SGSM2, KCNN1, HAS1, RAC3, ZNF48, SEL1L, ATP6V0A1, RNF113A, PRKACA, BMP2, KLK5, MIEF2, AMER1, HTR2A, ADRA1D, MSL3, LIPG, TLNRD1, METTL1, PITPNB, AZU1, EIF5, ASB16, WNT5B, PPP1R16B, SOX1, SIX4, LBHD2, ZNF512B, RAD23A, USP27X, KSR2, LIG4, CHRNA5, PEG3, DPY19L2, PDXK, ACTN1, MN1, CHP2, MINK1, KNSTRN, SLC8A2, CA10, TAOK3, ZSCAN1, OTUD5, ENTPD6, LMTK3, MTFMT, ZXDB, SLC25A14, FASTKD5, YWHAB, DNMT3B, VSTM2B, ZMYM3, ZWILCH, NOS2, GAS7, ZNF830, KLHL1, SLC35E1, ZNF845, NCAM2, MAGED4B, ELL, SEPTIN5, APPBP2, PHF20, LRRC37B, ZSWIM3, ZNF317, TBKBP1, R3HDM4, PARD6A, CAMKK2, HCN4, GPR179, ARHGDIG, PABIR2, ZBTB25, FKBP1A, MBOAT7, EFTUD2, WDR45, CARM1, CDH8, CA7, SSBP4, SLC24A3, ST8SIA1, DCUN1D2, SNAP29, LOC102724594, TGM1, PKD1, CALB2, SLC16A2, PKIG, BCL7A, ATF7IP2, PIN1, ANKRD27, STS, TXNDC11, NLRC3, ZBTB45, TMLHE, TRIM72, HAS3, SLC9A5, TENM1, DBP, B9D2, RANGAP1, ZNF426, KLHDC4, FBXO31, CDH22, NACC1, GLT1D1, GID4, NOG, GNA11, DNAAF9, TBC1D24, RBM12, FUT1, EPB41L3, PLCB1, TBC1D25, CRIP2, ZNF521, ZFP90, GNAS, CDS2, SV2B, CCNDBP1, DLK1, BMERB1, ZC3H7B, FOSB, ARHGEF7, RBFOX2, IGLON5, UCHL3, TUBG2, MOAP1, SPRED3, TRPC5, HRH3, LRRC36, NECAB3
Column: elife-70779-fig8-data2.xlsx-Raw_enrichment_results-Unnamed_1213
Caption: of the adjusted p-value of each term. See also Figure 8—source data 1 and **Figure 8—source data 2**  Enrichment results of the genes in the consensus module (colored ‘turquoise’)

Genes (182): PYGB, SLX4, PITPNB, TMUB2, IER2, ATRN, SACK1D, ZNF689, MED26, PRPSAP1, F7, SHROOM2, ZC3H7B, BEAN1, CA11, ZSCAN18, C17orf107, GATD3, CHRNA3, PRKCB, EDN3, ZNF562, NUDT10, NACC1, SMARCA4, NAPB, PAK5, PDCD7, PCSK1N, SUDS3, DRG2, CD276, RABGGTA, TBC1D16, ESCO1, PYDC1, VSIG10L, GLOD4, SPRY3, DGKE, AARS1, CELF6, RRAD, RHOT1, CHTF8, ZNF615, SIRPB1, CTCF, RTN2, TCEA2, APP, NRIP1, NPTN, BAHD1, RYR1, NAA20, KCND1, PHF20, TP53RK, TMEM97, ARHGEF9, BCAS3, RAB12, P2RX6, LCTL, ATP23, KICS2, GFOD2, TDRD12, B3GNT4, LILRB5, RFC5, CDH3, C2CD5, AKAP5, TRMT61A, NONO, ST8SIA2, BTBD1, AMFR, LRRC36, GPC3, KISS1R, PHLPP2, CELF5, LMO7, NDRG3, PRNP, ELL, SHFL, TOMM34, EPOP, GALNT16, HTR2C, MRPL10, TVP23B, IRS2, AMN, DESI1, RIMS4, TRMT6, RTL1, SAMD10, MED16, DDRGK1, COASY, SPHK2, TMEM255A, TULP2, TEDC1, ERCC2, ARHGAP36, RAD51D, MBD1, DACH1, CABLES2, GGT7, UTP14A, TMEM132D, PJA1, ATP6V0C, NAPA, RAB26, DUS1L, KCTD1, GAS6, ZC3H7A, ZNF331, MC1R, PAFAH1B3, JPH3, ZNF304, ZNF667, TOM1L1, ATP1A3, CTU2, TEKT5, FLRT2, UBR7, FOSB, EFL1, FAM156A, FOXRED2, C19orf12, SLC38A6, MAGIX, KREMEN1, FBXL14, HSD11B2, MAST3, RBM11, SUCLA2, ZCCHC3, ADGRL1, MNT, SLC12A5, GEMIN4, DCAF12L2, ZSCAN29, FRMPD4, ABCC1, LENG9, TMX4, AP4S1, WIZ, CCR10, RTL8B, MAGED1, MAP2K4, EIF5, MAP1LC3A, GNB1L, TEX29, NMT1, ASB16, METTL2A, KLK10, RNF34, RLIM, XPOT, REX1BD, PGAP6
Column: elife-70779-fig8-data2.xlsx-Raw_enrichment_results-Unnamed_1214
Caption: of the adjusted p-value of each term. See also Figure 8—source data 1 and **Figure 8—source data 2**  Enrichment results of the genes in the consensus module (colored ‘turquoise’)

Genes (184): HCCS, EIF5, C1GALT1C1, CACNA1A, CCNE1, SULF2, RIMBP2, CDC50B, CACNG2, AMER1, LSM14B, VPS33A, CDH2, GALC, SOX1, TMEM59L, INSM1, R3HDM4, UNC79, TLK2, STK26, MYCBP2, CPEB1, EPS15L1, GID8, DSN1, ST3GAL2, HLF, DCC, SHFL, RALBP1, SRP54, AAGAB, CITED1, IER2, FAM156A, THAP11, NUDT11, MRM3, EPB41L1, ZNF843, NOP9, TUBGCP4, CDC25B, TOP1, CCDC32, TM6SF1, LHB, XPOT, GNS, CD276, RTN2, RMC1, SIRPA, GRIPAP1, POLR1G, ZFY, FUT1, HSP90AA1, CHODL, ARIH1, NLE1, ATXN7L3, CILP, ZNF749, TUBB3, ZNF821, OPRL1, CES4A, ALKBH5, TEF, ENDOV, CASKIN1, NIPA2, LRRN4, TSPYL2, ARHGEF7, SYNDIG1, BAG5, ZFP28, RTL8C, FAM171A2, TVP23A, NUDT15, SLC25A14, AKAP1, CNTNAP1, SPC24, USP25, SMARCA1, IGLON5, RHBDL3, FAAP24, KLHDC4, VMA12, MLX, POLR2E, SRRM4, WDR44, PIP4K2B, PRR19, MZT1, NRSN2, GSS, TMEM38A, SLC16A7, SLC35A2, TANGO6, TRAPPC2, FZR1, UTP4, SPTB, RSL1D1, GGT7, TCEA2, NALF2, INSYN1, ISM1, KDM2B, ADPRHL1, MYADM, AP1M1, CACNA1F, NUDT21, NEXMIF, RAP1GAP2, CAPN12, HEXIM1, CARMIL2, B9D1, ERVK3-1, UBE2O, CAMTA2, CHAMP1, FBXL19, OPA3, PPP2R1A, FAM174B, RASGRF1, XBP1, CDT1, NFE2L1, SYS1, RASL10A, REX1BD, HEMK2, TAOK3, ZSWIM9, RAB11FIP3, PDPK1, SLX9, CDH22, ADISSP, PIN1, ATP6V0D1, GINS1, TRAP1, CSNK1D, CACNG3, TRMT61A, LRTM2, ZNF574, PIK3R2, PLCB1, CMTM1, TMEM191C, CCT8, SLC7A4, LENG9, HPRT1, SLC23A2, ANGPTL6, SLC39A9, RDH13, ARHGAP44, METTL2A, YWHAB, RTL10, BCAT1, SREBF2, GLOD4, ZNF649, AKAP8, HSD11B2
Column: elife-70779-fig8-data2.xlsx-Raw_enrichment_results-Unnamed_1215
Caption: of the adjusted p-value of each term. See also Figure 8—source data 1 and **Figure 8—source data 2**  Enrichment results of the genes in the consensus module (colored ‘turquoise’)

Genes (185): MRM3, HS6ST2, TIAM1, CBFA2T3, CYB561, BAG5, SIN3B, ZSCAN2, STOML1, ARHGAP36, VPS35, DLGAP4, DCUN1D2, RETREG3, ZNF772, NCAM2, BBS4, PGRMC1, CHRNA4, NANP, CIT, ZNF470, BLCAP, PPP1R3F, UBE2Z, LAMP5, NYNRIN, CAMKK1, UBE2L3, PARD6A, SHFL, PTPRT, OTUB2, ANKRD29, PIGT, NAPB, INSYN1, LOC102724594, CDC25B, SLC47A1, SS18L1, FBXO27, BAIAP2, PPP1R13B, KCNS1, CYGB, RUNDC3A, TEX29, CBARP, FLYWCH1, HAS3, DENR, CLEC16A, EPS15L1, TMEM143, DEF8, ZSWIM4, MLST8, SUDS3, MFSD12, PABPC1L2B, ADPRHL1, LASP1, BECN1, MAPK1, WIZ, ZNF615, TRIB3, CDS2, TP53BP1, ZGLP1, GSS, VAPA, IQSEC2, KLHL26, DEDD2, DMWD, APP, STX1B, SYT5, MTHFD1, GLRA2, SLC9A6, TASP1, KRAS, ATP6V0D1, SLC8A3, ZG16B, TNFRSF13C, B4GALT6, KCNB1, C15orf61, FGD1, RHOF, CTCF, COX10, INSM2, FTCD, CACNA1C, TIMM22, PSMD7, SULF2, PLPPR2, TLK2, ZSCAN22, NPIPA7, LHB, HACD3, GGNBP2, NLRP2, KREMEN1, CACNG7, AP3B2, EDC4, ZNF610, CCDC120, FOSB, TAFA2, OTUD5, RAB40B, HEXIM2, IL34, GPATCH1, BMP2, RAB3A, TMEM59L, SARM1, NIPSNAP1, ZKSCAN2, CMTM4, CTU2, ANGPTL6, ZNF839, CORO7, ZC4H2, XPNPEP2, OPRL1, ST8SIA3, MEIOC, KLF5, AP5S1, ZFP3, RTL8B, SLC9A5, MMP24OS, MIEF2, TMED3, RWDD2B, ENTPD6, SCEL, LYSMD4, KISS1R, MEI1, GNS, SLC35E1, TBC1D30, MMP17, TTC5, ARVCF, RAB15, C17orf75, MEGF8, MAGED4B, OGFOD1, PDYN, MSL3, OPA3, SPATA7, PIGQ, TRMT61A, ZNF649, TSPOAP1, TUBGCP5, NOG, CACNA1A, GSPT1, ZDHHC15, FNDC3A, TMPRSS6, GRIA3, TSHZ3, RPUSD2, NONO, NIP7, PPFIA3
Column: elife-70779-fig8-data2.xlsx-Raw_enrichment_results-Unnamed_1216
Caption: of the adjusted p-value of each term. See also Figure 8—source data 1 and **Figure 8—source data 2**  Enrichment results of the genes in the consensus module (colored ‘turquoise’)

Genes (184): LASP1NB, BICDL1, SMIM45, MTMR4, CCDC120, LIN7B, LOC102724594, ZIK1, EPS15L1, CNFN, ZNF584, GSK3A, BCL7A, NDUFAF5, ANKRD27, DBNDD1, KCNH6, WIF1, ATP2A3, JMJD6, STK35, FDX2, SHISA9, AKAP10, CLTRN, ZNF778, WDR88, DNAJA3, STOML1, RDH13, TTC8, UQCC1, PIP5K1C, RMI2, ORC6, SNAP25, SRSF6, ZNF592, ULK1, PGP, FHL1, FLYWCH1, TDRD9, GPC3, GPHN, PARD6A, EFNA2, MINAR1, PIGT, UNC119, TMX4, ZNF845, SOX1, PABPC1L2A, POLR2E, SREBF2, PPM1H, ANGPTL6, TIAM1, MAP2K5, ISLR2, CERS3, XKR7, STK26, TUBG1, GID8, NEDD4L, TM7SF3, CSNK2A1, UTP14A, SYNGR4, MIS18A, CA7, FKBP4, SMIM17, FAM156A, TMED6, NUP93, CHGB, SLC35E1, KREMEN2, CITED1, HS3ST4, RAD51, PTGES3L, GLG1, LRRC36, ADAMTS5, ADAM21, ZNF668, NAPG, OCEL1, CRK, TBCD, OBI1, PYGB, VAC14, FRMPD4, TANC2, STEEP1, DDX24, DDX28, PALM3, BAG5, UCHL3, MAGEL2, PTGIS, PHOSPHO1, GNAZ, PARP2, XIAP, KPNA3, PANK2, MMP24OS, NNAT, HOMER2, NUP88, DGKE, APP, DDX3Y, CARMIL2, TANGO2, USP27X, RAB40C, GAS6, KCNQ2, HS3ST3B1, AP1B1, RBM11, DBF4B, PPP1R13B, CRTC1, RTL8C, NPIPA9, STXBP6, YPEL1, TVP23B, ZBTB25, SYNDIG1, CACNG8, NDRG3, TRAF3, MAGEE2, ZNF615, ICAM5, PRKACA, SSTR3, DCUN1D2, QPCTL, MAP2K1, CHTF8, SLC17A7, ABR, AP5S1, CCDC62, WFDC2, HCN4, WDR45, GAREM1, CDT1, MYPOP, ZC3H12B, TTC39C, PPP6R1, MED26, FGD1, KCNB1, MAP1A, GFOD2, PSMD11, DHRS11, RALGAPA1, SRRM4, ZNF528, FAM171A2, ZNF653, KLHL26, FSCN2, PCNT, MAGED2, FMNL1, CABP7, PDE4C, LRFN1
Column: elife-70779-fig8-data2.xlsx-Raw_enrichment_results-Unnamed_1217
Caption: of the adjusted p-value of each term. See also Figure 8—source data 1 and **Figure 8—source data 2**  Enrichment results of the genes in the consensus module (colored ‘turquoise’)

Genes (182): RWDD2B, SNN, NDN, HSD11B2, STMN3, ARHGDIA, TJP3, MAP3K14, PARD6A, ECSIT, RUNDC1, ZGLP1, AR, KREMEN2, PPP1R13B, HOMER3, PRPS2, PRKCG, PRKACA, PTGIS, KCNN4, CDK5R1, TMEM229B, MED26, TPX2, PRMT1, CCDC188, PKMYT1, USP25, HUNK, C19orf73, FAAP24, FDX2, SSBP4, HPRT1, NPTN, CYP1A1, ZNF324B, B4GALT5, CRTC1, F7, DSN1, PPM1E, GRIP1, ZNRF1, DLEU7, QTGAL, NOVA2, MCF2, RNF152, CCDC47, RPAIN, MAGIX, GPR173, ABHD8, PLCB1, UBE2S, CBFA2T3, TIMM50, MACROD2, PIGS, TUBG2, TDP1, PLK5, MAGEE1, EEF1A2, ELFN2, NOVA1, PUS1, ARL2BP, BTBD1, ALPK3, BCR, UBE2G1, MMP24, MED21, ASPG, AKAP5, KCNH6, BMP2, NKRF, MFSD11, PHLPP2, ZNF134, DPY19L2, FAM117A, IL17RA, SLC1A6, SMARCA1, VSTM2L, CDIP1, PYGB, MAGEH1, RBM12, OCEL1, SEPTIN3, RAB35, MAPRE2, ADAMTS5, ESRP2, SKOR1, CPNE7, GCHFR, B3GNT4, ABCB9, CIT, PPP1R12C, PPP4R4, PPP2R1A, AMN, PPIP5K1, ITFG2, ACACA, NEFH, SYAP1, CHIC1, NUDT10, DNMT3B, SRXN1, ZWILCH, ASB7, SMIM10L2B, PRSS36, MBOAT7, USP22, GRIN2D, ACOT8, PPM1F, GNAL, TRO, CRK, ZNF286A, LRP3, TMSB4Y, SACK1G, CBARP, GSG1L, ADAM11, NRIP1, PEG3, SLC35E1, THAP11, TDRD9, GAS6, UTP4, MRTFB, HS6ST2, RHBDL1, RNPS1, NDFIP2, CHAMP1, PDE4A, DOC2B, SLC25A14, LMO7, CACNB1, L3MBTL1, URB1, RRAD, EPX, GFOD2, DBF4B, RNF24, ARNT2, TERF2, BTBD3, SLC43A2, CIC, ZNF468, CABYR, NOP56, MYPOP, ISLR2, DMWD, KLHL33, RNF215, ADAM20, HDIP1, BRMS1L, PGK1, PANK2, TNFRSF13C
Column: elife-70779-fig8-data2.xlsx-Raw_enrichment_results-Unnamed_1218
Caption: of the adjusted p-value of each term. See also Figure 8—source data 1 and **Figure 8—source data 2**  Enrichment results of the genes in the consensus module (colored ‘turquoise’)

Genes (180): CCDC47, ZNF610, LCTL, ANKEF1, NTRK3, PITPNM3, NLGN4Y, ASPG, SSTR1, SYT5, TMEM179, B4GALT5, LIAT1, ZNF324, THAP11, BMAL2, RHOV, ABCA3, ADAM11, FLOT2, B9D1, PSMC1, RILP, FLRT3, OCRL, SLC43A2, BLCAP, ADCYAP1, PPFIA3, PLA2G15, ZNF628, PAFAH1B3, MAGEH1, SPTB, SLITRK4, TK1, TCF20, CACNG8, ZNF778, KAT7, SPATA2L, ARHGDIG, ZNF845, ZNF304, SLC2A11, GALNT9, DDA1, USP51, ISM1, TRIM37, TMEM132E, PITPNM2, RNF24, PKMYT1, TTC19, CD276, NOB1, CLDN6, AKAP8, NIP7, NANP, SUGP2, WDR88, INO80C, CDKN2D, SEPTIN6, EFTUD2, CYP1A1, CPLX3, HUNK, CYTH2, STMN3, MED26, ARHGAP36, WDR24, MIS18A, PLCB1, BICDL1, SMIM10L2A, MAFG, HDX, USP25, VPS33A, CRHR1, TSPYL2, CPT1C, NALF2, EDC4, RNASEH2B, KICS2, ZNF551, NBR1, SBK1, SEPTIN3, TTI1, PHF20, MED6, PIP4P1, ZNF285, CX3CL1, SPNS2, SELENOV, ZFR2, PABIR2, MYCBP2, SCN4A, KCNJ12, KLF16, GCAT, SNRPN, CORO2B, TDRD9, TUNAR, NETO2, SCRT2, DNAJC5, NECAB3, SLC35E4, VAT1, GPI, TADA2A, RSPH14, SPATA2, MYPOP, NRIP2, PRNP, CKMT1B, PSMD7, PARP2, TSPOAP1, GDE1, LBHD2, CSTF2, XKR7, YEATS4, ELL, IGFL4, ATP6V0D1, NUDT11, SPAG4, TM6SF1, SYP, MGRN1, TXNDC11, GNRH2, CEMIP, CES3, TMEM38A, MPPE1, RELCH, GFOD2, ADPRHL1, PARN, THOC5, LENG9, ZSWIM3, IFNAR1, COCH, SLITRK1, PEX26, FDX2, ARG2, NEXMIF, GPC3, ZNF521, ADGRL1, AP1S2, TRIM72, EFNA2, NCAM2, RBBP7, SIRT4, BABAM1, CHAMP1, ZFP1, TOX2, STAC2, RTN4R, ZNF441, CCT8
Column: elife-70779-fig8-data2.xlsx-Raw_enrichment_results-Unnamed_1219
Caption: of the adjusted p-value of each term. See also Figure 8—source data 1 and **Figure 8—source data 2**  Enrichment results of the genes in the consensus module (colored ‘turquoise’)

Genes (176): RRP7A, TMEM179, EFTUD2, ZBTB45, OBI1, C14orf132, DDX28, CCDC106, CALM1, PYDC1, TLNRD1, KLHL33, VAT1L, MIS18A, KIAA0753, MYADML2, NBR1, MTRFR, SPPL2C, APOOL, GLTPD2, SIN3B, UTP14A, MAP1LC3A, GRIK1, EDC4, TMEM38A, GLG1, RBBP7, SLITRK5, SLC7A6, ITGA3, NOMO1, EIF5, LRP3, IQSEC2, TMEM185A, CACNA1F, GSPT2, DYRK1B, CTSA, SULT1A2, ADNP, INSYN1, AAGAB, CDH7, MYADM, PGAP6, OSBP2, SCAF1, DLGAP4, TERF2, STK26, TAF4B, XPOT, NCAM2, STRC, CARM1, ACBD4, EPB41L1, TRMT2B, VPS18, CENPV, ITFG1, PARP2, LIG3, MAP3K9, DLG3, RNF113A, RAB35, FBXL20, GLYR1, GTPBP3, ZNF528, GATC, REPS2, PPP1R3F, TIMP2, PCSK2, DUSP14, MEGF8, ZNF219, PNMA8C, NDUFAF5, POLE, ARMC6, FBXL16, SLC1A6, SLC9A6, RNF43, AKAIN1, UBQLN2, BCAS4, SNAP25, ULK3, SNURF, DET1, MBOAT7, SLC32A1, CEP170B, RHNO1, KLHL42, DUSP3, RGS9, ZC3H7A, ZNF154, GDPD1, DHPS, ANKRD54, CCNF, SEC23A, ZSCAN2, ZNF74, VN1R1, SLC39A6, MAGEE1, DHRS13, DCUN1D2, AVP, SYNJ1, ZNF512B, BICDL2, RTL8B, GH1, ABHD8, POLR2C, XKR7, SPHK2, TUBA8, RILP, USP51, EXOSC6, GNAZ, KIF3B, THAP11, CPNE7, APP, NIPSNAP1, PWWP3A, ZNF180, PACSIN2, INTS6, DENR, CES4A, CLDN6, AP2A1, CSNK1G2, TMEM59L, RPA1, ATCAY, NLRP2, GPX2, IL11, THUMPD1, CDS2, SLC17A7, NOS2, ZNF181, KCNMB4, VPS53, HPRT1, FANCA, NNAT, CTCF, PPP5C, STRN3, AFG3L2, UPB1, ADRA1D, WIZ, DNAJC28, LAMP5, RDH11, RSPO4, SLC47A1, GDAP1L1
Column: elife-70779-fig8-data2.xlsx-Raw_enrichment_results-Unnamed_1220
Caption: of the adjusted p-value of each term. See also Figure 8—source data 1 and **Figure 8—source data 2**  Enrichment results of the genes in the consensus module (colored ‘turquoise’)

Genes (175): PRMT1, SOCS7, GAS6, GLCE, ZFP1, PRMT7, DDA1, ATRX, APP, SPIRE2, RAB11FIP3, TMEM74B, EIF4ENIF1, YIPF2, OCEL1, CEP170B, SCN4A, GABRB3, TTC7B, VSTM2L, SULT1A1, ACTR5, LOC122526780, CABP1, SEH1L, ZNF549, CANT1, SAMD10, ZCCHC3, CNFN, DBP, NDFIP2, NF2, SCAF1, DRICH1, C20orf203, DLGAP4, PVR, TRMT61A, RAB15, ZMYM3, PTHLH, SLC25A42, REPS2, SIN3B, TTLL1, STOML1, TIMM8A, DDX28, ISM1, FGD1, ARHGAP36, NEUROD2, FAAH2, BTBD2, PPP1R3F, MACROD2, LENG9, GATC, WIZ, ATF5, NDRG3, SEZ6, DZIP1, YPEL2, CDYL2, RTN4RL1, NOTUM, CACNG5, ESRP2, ZNF213, SEZ6L, FAM219B, RPA1, AP1M1, TEDC2, MOCS3, CHGB, HEXIM2, APC2, MMP24OS, GP6, MESP1, GNS, RTL8C, HS6ST2, ZNF267, PSMC4, ABCB9, EIF3L, PNMA8B, GPI, MINK1, ADNP, GSPT1, CHAC1, GRIA3, PDK2, TMEM272, DOK4, PACSIN2, SCARF2, IFNAR1, ZNF628, SBNO1, KCTD1, ACTN1, AHNAK2, UBOX5, NLK, ZNF28, MAGED1, ARL4D, CARMIL2, PTPRR, TSPAN9, ZNF592, TIAM1, AP4S1, SPATA2L, EPN1, BFSP1, GEMIN4, ZNF335, LDOC1, PDXDC1, SCML2, ZNF711, MTMR4, NAGPA, FBXW9, ZNF671, MPP2, NMT1, PGAM5, SUPT16H, C15orf61, TTPAL, GSKIP, AKAP10, RAD51D, TMX3, ZNF287, SIPA1L1, TM9SF4, MAP1S, PRNP, SLC12A5, URB1, CKMT1A, KLHL26, PIP4P1, NMRK2, PHKB, FXYD7, CACNG7, ADAMTS5, SLC5A3, PRRG3, GNG13, SPIN2B, STARD5, EXOSC6, NUDT10, EPB41L3, MOCOS, TMEM191B, REXO5, PAK5, MAPT, AARS1, TRAPPC6B, SLC9A5, MOSPD1, PNMA8A
Column: elife-70779-fig8-data2.xlsx-Raw_enrichment_results-Unnamed_1221
Caption: of the adjusted p-value of each term. See also Figure 8—source data 1 and **Figure 8—source data 2**  Enrichment results of the genes in the consensus module (colored ‘turquoise’)

Genes (173): ACBD4, DDX55, EIF3C, FANCA, NRSN2, EPOP, TP53TG3D, ZNF587B, KIF23, BORCS8, HUNK, NLE1, AFF2, MAP3K10, FBXO33, RGS6, NONO, USP22, TTI1, ESRP2, ZNF468, MESP2, SLC9A6, MACROD2, ANKLE2, HPS4, MBOAT7, USP27X, MED31, ARL17A, VPREB3, CDH22, PNMA8B, PIGQ, GABRA3, CACNA1H, DUSP3, ADAT1, CCDC144A, JAG2, DOK6, VSTM2L, CRYM, FASTKD5, SNPH, MEX3B, OCEL1, ZNF575, ZNF263, SAMD14, EPS8L1, RPP25, TCF25, ATF5, RAI2, SLC23A2, RAC3, PGAP3, EPS15L1, LONP2, CRTC1, UNC119B, NAP1L3, TMEM97, SGSM2, SHISA9, HS6ST3, KATNB1, ARMCX3, ZNF519, DNMT3B, GLOD4, LRRC36, TMEM200C, DHX40, FAABTP, CHP1, ADAMTS5, SERINC3, SLC16A8, BABAM1, KCNC3, CA11, CORO2B, TTLL1, RTBDN, FMNL1, NCAN, SLITRK1, PLA2G15, CHAMP1, CENPN, USP51, ALPK3, TIMM29, NDRG3, CALM3, RTN4RL1, STK26, ZBTB7A, IL34, TCEA2, BAG5, AHNAK2, DGCR6, RPS6KA5, TBC1D30, TRMT6, ZSCAN5B, PPP1R16B, SMPD3, SYNJ1, FAAH2, GALNT16, RBFOX3, KCNG1, CCDC106, GPHN, G6PC3, PGK1, POLR3F, TOMM40, C17orf107, AP3D1, SRP54, BMERB1, GP6, AP1M1, PPM1E, VRK1, DNAJC28, GIT1, SEC23B, ZXDB, PLK5, PRMT8, TBC1D24, PITPNM2, MMP24, ANKEF1, NUDT11, CABP7, OR1F1, TRIM69, INSL3, MCAT, GPC3, PRMT1, GTPBP3, XIAP, FHOD3, MAGED4B, RBFOX1, CDKL5, ZNF416, OPRL1, KLHL22, CACNG4, RAB2B, PRR14L, ZNF219, UPK1A, ISLR2, ZNF181, CDH2, KCNE2, CABP1, GABRA5, RTL8C, ATP7B, AARS1, PARD6A, CCDC91
Column: elife-70779-fig8-data2.xlsx-Raw_enrichment_results-Unnamed_1222
Caption: of the adjusted p-value of each term. See also Figure 8—source data 1 and **Figure 8—source data 2**  Enrichment results of the genes in the consensus module (colored ‘turquoise’)

Genes (173): METTL22, EPS15L1, EFL1, CELF4, MAP3K14, HSD11B2, NECAB2, TM6SF2, SLC35E1, ZNF263, HUNK, BMP2, ZFP90, ESCO1, ZSCAN5A, PPP1R12C, LOC102724200, DUS1L, FAM133A, SBNO1, CDS2, CACNG1, CAMTA2, FAM156A, PSMD3, VPS35, SMARCA4, NTRK3, TRIB3, ZNF473, CBX8, TTC5, SCAMP5, ARHGEF9, BFSP1, SMIM10L2B, PLA2G15, SYT3, UNC13A, ABCC1, KCNN1, NOS2, TIGD7, GSPT2, SIM2, TTLL12, NECAB3, B4GALT6, SPAG4, FAR2, TOX4, USB1, LENG9, DCAF4, SCML2, TRIM37, PARP11, SORD, SPPL3, SLC6A4, DEPDC5, IL34, DMKN, SACK1D, RS1, MIS18A, TTI1, ZNF814, BCL11B, N4BP1, JSRP1, IDS, TTC9B, INSM2, GPR68, VAT1L, SUGP2, GABRQ, NHSL2, UNC119B, FGF13, UBQLN2, ZNF551, SNAP25, SUPT16H, MNT, CREB3L3, GDPGP1, CLTC, AP2B1, RTL8C, NSF, RAB40C, TENM1, OPRL1, CALB2, ALG11, REXO1, CYP1A1, RTF1, KCNB1, LZTS3, TPSB2, ARHGAP35, MRTFB, PPP1R37, AMER1, SLITRK5, CPT1C, SRC, THAP10, NCAN, SPIRE2, RDH13, PPP1R9B, CCDC92, MPP3, PTGIS, PI4KA, GART, EEF2K, PPP1R13B, PTPRM, ARMCX2, EIF2S1, CLCN5, TRHDE, CLTCL1, MC1R, C17orf100, ZNF845, KCNK15, VMA12, PLD6, RPS6KA6, ABHD8, THAP11, SGSM2, OXGR1, SLC39A9, FUT1, KCNJ4, HEXIM1, ATP9A, LRFN5, SLC24A3, MCAT, TPTE2, RTTN, PIP4K2B, XRCC1, JAG2, ATP6V0C, SMPD3, ACTR5, NUDT14, WIF1, MAST1, CABIN1, DNAJC28, PROSER3, GABRG3, MRM3, CCDC157, GPC3, PITPNB, HDAC5, EPN1, SIRPA, DACT3, CALM3, PARP2, BOLA2
Column: elife-70779-fig8-data2.xlsx-Raw_enrichment_results-Unnamed_1223
Caption: of the adjusted p-value of each term. See also Figure 8—source data 1 and **Figure 8—source data 2**  Enrichment results of the genes in the consensus module (colored ‘turquoise’)

Genes (175): PJA1, XYLT2, FAM156A, PIK3R2, CBX4, YWHAH, MAP1S, ITPKA, UPK1A, ZFP64, HEXIM2, HROB, SMIM10L2B, HPRT1, ORC6, POLR3F, JOSD1, MIS18A, PLEKHD1, MAGEC3, SLC5A3, ZNF774, MNT, SRXN1, DET1, ABAT, DDRGK1, FBXO22, SHANK1, LASP1, YJEFN3, CYP46A1, MPPED1, CDKL5, MSL1, DHDH, LINGO3, NPIPB12, BTBD6, ARMC6, CSTF2, SMARCA1, CBLN2, URB1, HDX, DCT, MED26, NAA20, ASGR1, MAP1LC3A, NPAS1, MPP2, MCF2, ZFYVE1, MED9, CYP24A1, KIRREL2, PARN, RAB2B, TCF25, CCND2, PTPRT, TCP10L, GAREM1, RAB12, MPHOSPH8, RALGAPA1, DACT3, RBM12, ZNF671, MYADM, TMC2, ZFP90, NR2E3, SLC35D4, CHGB, PTGIS, FKRP, NUDT14, TUBB3, PPEF1, GNB1L, TTLL12, SYT5, KLF16, CRHR1, PDPK1, CDR2, B4GALT5, DDX55, FASN, SLC38A8, RAB3D, PLD3, NOMO3, KLHL33, FGD1, SPPL3, GRIP1, CBLN1, SSTR2, GART, AMER1, ZFP3, ZNF174, FARSA, SNAP29, ISM1, TMTC1, LOC102724594, KCNC3, NKPD1, NUDT10, PARP2, TMX4, DDA1, CPLX3, GLCE, VAC14, ENTREP2, DUOX2, RTL5, PPP1R12C, WNT3, CDH3, CKAP2, RAP2A, NF1, PTRH2, SPC24, SLC32A1, ZSCAN5B, C12orf43, TIMM22, PNMA3, RHBDL1, CCDC88C, CILP2, TDRD9, UBE2I, ATP6V0D1, UPB1, TMEM229B, SLC7A6, HLCS, PSMD12, ATF5, CPEB1, KREMEN1, NLRP2, YWHAB, SARM1, REM2, FANCM, PAFAH1B1, RNF215, MMP15, SLC35E1, TMSB15A, ZSCAN1, ANKRD24, BLCAP, ZNF582, PPP1R16B, CDYL2, IRGQ, ATXN7L3B, TIGD7, EDC4, SYT4, PHLPP2, RASL10B, TMEM185A, GDPD1, NLK
Column: elife-70779-fig8-data2.xlsx-Raw_enrichment_results-Unnamed_1224
Caption: of the adjusted p-value of each term. See also Figure 8—source data 1 and **Figure 8—source data 2**  Enrichment results of the genes in the consensus module (colored ‘turquoise’)

Paper: PMC9005191 (part 105 of 167)
